Paper: PMC6825141
Gene lists read by software from the paper's tables and supplementary files (Rummagene). Names were converted to human gene symbols, whatever the organism studied; row order is not kept.

Column: 41598_2019_52312_MOESM1_ESM.doc-1-Symbol
Caption: long reads. The average number of paired-end reads per sample was ~136 million (Table **S1**)  Supplementary Materials
Genes (53): AADAC, AMPD1, AOC3, APOBEC2, BIRC7, C6, CD28, CD96, CKMT2, CMYA5, CRACD, CRYGS, CXCL2, CXCR5, CYB5A, DGAT2, EVI2A, FAIM2, FSD2, GABRA1, H1-8, MARCO, MOS, MSMB, MYLK4, MYOZ2, MYT1L, NANOG, NEIL2, NPFFR2, NR1H4, NXT2, PAX5, PIGR, PLIN3, PLP1, PPP1R3A, SLC17A6, SLC1A3, SLC2A2, SLC32A1, SLC51B, SLC6A1, SLFN12, SMPX, SPTBN5, TARP, THAP8, TNNC2, TSPO2, UGT1A1, ZP2, ZP4

Column: 41598_2019_52312_MOESM1_ESM.doc-6-Symbol
Caption: long reads. The average number of paired-end reads per sample was ~136 million (Table **S1**)  Supplementary Materials
Genes (45): AK7, AKAP14, ALKBH5, CCDC34, CCDC40, CIPC, CNRIP1, CPPED1, DBF4, DECR2, DEUP1, DIABLO, DNTTIP2, DRC7, EDAR, EIF2B4, EIF4E3, ENTREP2, FAM161A, GTF2IRD1, HEMGN, ICOS, IL12B, LACC1, LIPT1, MAB21L4, MKKS, MTUS1, NARS2, NTPCR, OCIAD1, PACC1, PJA2, PTTG1, RMDN3, RMI1, RPS11, SNAPC4, SUFU, TMEM116, TMEM170A, TRIM25, TSPAN2, USP14, WDSUB1
